Paper: PMC7306072
Gene lists read by software from the paper's tables and supplementary files (Rummagene). Names were converted to human gene symbols, whatever the organism studied; row order is not kept.

Column: NP2020-8834275.nxml--Gene_name
Caption: Osaka, Japan. The sequences of the specific primers for target genes are listed in **Table 1**  Sequences of primers used in real-time PCRTREM2IL-1βIL-6TNF-αIL-4IL-10TGFβMIP-1αMCP-1
Genes (6): IL4, CCL2, IL6, IL10, IL1B, TREM2
